Source: Rummagene, which extracts columns of genes from supplementary tables. Genes are given as human symbols even where the study used another organism, and not in the table's order.

Genes (24): IGLL5, COMP, IGLL1, ILK, SH3BGRL3, CAVIN2, PARVB, MYL1, TUBB1, CNDP1, GP1BA, B2M, SELENOP, GP1BB, THBS4, ACTN1, LUM, ANPEP, FLNA, TFRC, ITGA2B, WDR1, PPP1CA, APOD
Column: 41598_2022_Article_24729.nxml--Gene_name
Caption: significantly differently expressed in POTS, 19 upregulated and 11 downregulated proteins (Fig. 1, Table **2**)  Significantly dysregulated proteins in POTS identified using data-independent acquisition (DIA) label-free quantification mass spectrometryACTN1B2MPARVBCAVIN2FLNAIGLL1ITGA2BILKMYL1MYL12BMYL12APP1AGP1BAGP1BBIGLV5-48IGKV1-37SH3BGRL3TFRCTUBB1WDR1ANPEPAPODCNDP1COMPIGHA1IGHG2IGLL5LUMIGHV3-38SELENOPTHBS4

Paper: PMC9681882
